Source: Rummagene, which extracts columns of genes from supplementary tables. Genes are given as human symbols even where the study used another organism, and not in the table's order.

Genes (25): SHROOM2, TRIM59, GPR143, PIEZO2, GCOM1, SBK1, SORD, GLRX5, PCDHGA4, ELFN2, AK3, ATP8B3, PLEKHH3, PM20D1, FSCN2, LHX3, WNT9B, PPP1R3B, CACNA1C, CLDN9, STC1, TBL1X, LMNB2, PRDM16, SCN4B
Column: v1.xml-Table_2-Gene_CpG_island

Genes (24): SHROOM2, FSCN2, CLDN9, TBL1X, LMNB2, GPR143, ELFN2, PPP1R3B, SCN4B, PLEKHH3, GCOM1, ATP8B3, SBK1, SORD, GLRX5, PCDHGA4, TRIM59, PM20D1, LHX3, STC1, CACNA1C, WNT9B, PRDM16, AK3
Column: v1.xml-Table_3-Gene_CpG_island

Paper: PMC7194355
